Gene lists read by software from the paper's tables and supplementary files (Rummagene). Names were converted to human gene symbols, whatever the organism studied; row order is not kept.

Genes (297): ABLIM1, ACRV1, ADAM28, ADRB1, AKAP10, AKAP13, ANKRD11, APBA2, APOBEC3B, ARHGDIA, ARHGEF1, ARID2, ASAP1, ASH1L, ASIC1, ATM, ATRX, AVIL, BCAR3, BCL11A, BHLHE40, BMPR2, BPTF, BRWD1, BSG, CANX, CARD11, CAV2, CBFA2T3, CCHCR1, CCND2, CCR1, CD160, CD164, CD22, CD59, CD74, CD83, CD8B, CDH15, CDH6, CDK19, CDK6, CENPH, CEP350, CHD9, CHI3L2, CILP, CLEC7A, CNNM2, CNTRL, COCH, COL18A1, CPM, CR1, CRTAM, CSE1L, CTBP1, CXCR4, CXXC5, CYB5A, CYP8B1, DBT, DDX17, DDX3X, DDX3Y, DDX43, DHRS9, DIP2A, DLL1, DNASE1, DPT, DRC2, DSC1, DTYMK, DYNC1H1, EBF3, EBP, EDA, EHF, EIF1AX, EIF1AY, EIF2S3, ELL3, ELP5, EML1, EML4, ENTPD1, EPAS1, ERAP1, ERMAP, FADS1, FADS2, FAM13B, FANK1, FBLN5, FCGBP, FGF9, FHL1, FMN2, FNBP1, FTL, FXYD7, FZD6, G3BP2, GABRA5, GABRB3, GAS7, GATA4, GFM1, GFPT1, GKAP1, GNG4, GNLY, GZMB, HADH, HEY1, HLA-DOB, HLA-DQA1, HLA-DQB1, HNRNPH1, HSPA1B, HSPA5, IARS1, ICA1, IFI16, IFI6, IFNAR2, IFNG, IGFBP5, IKZF1, IL12RB2, IL13RA1, IL17RB, IL2RA, IL6R, IPO5, IRAG2, ITGAM, ITGB1BP1, ITM2A, JMJD1C, KANK1, KCNE3, KCNMA1, KDM5D, KDM6A, KLF12, KLHL24, KLK7, KLRC3, KYNU, L3MBTL1, LAMA2, LPL, LRRN3, LST1, LUC7L3, LY86, LYST, MAB21L2, MAGI1, MANF, MAP2K5, MAP4K4, MBP, MFAP5, MOBP, MOG, MRC2, MRTFA, MS4A1, MS4A7, MTHFR, MTUS1, MX1, MX2, MXD4, MYEF2, MYH10, MYO5B, MYOZ2, NAA15, NCOA3, NHS, NLRP1, NOG, NOX5, NR1D2, NUCKS1, OAS1, OPTN, OSBPL8, PCBD2, PCBP2, PCDHGC3, PDE10A, PDE4A, PDE7B, PDGFC, PDIA6, PER3, PKIG, PLAGL1, PLSCR1, PMEPA1, PNOC, PNPLA4, POU2AF1, PRKAB2, PRKX, PRSS1, PRSS21, PSAT1, PTBP1, PTGER3, PTPN1, PTPRC, PURA, RAB11FIP3, RAB27B, RAB38, RBM5, REG4, REPS1, RERE, RGS20, RGS5, RIGI, RIMS1, RPN2, RPS4Y1, RREB1, RRM2, SAMD9L, SAV1, SCD5, SCLY, SEPTIN6, SERPINE2, SF1, SH2D1A, SLC13A1, SLC14A1, SLC1A2, SLC35E3, SLC44A5, SMAD5, SMC1A, SOCS6, SON, SRI, SRR, SRRM2, SRSF6, SSTR2, STAT1, STRBP, SULT1C2, SUMF1, SUZ12, SWAP70, TCL1A, TFAM, TLK1, TLR5, TMEM80, TNK2, TRIB1, TRIM10, TRIM31, TTC12, TTN, TXLNG, USP9Y, UTY, VPS13B, VTI1A, WARS1, WDR1, WSB1, XAF1, XIAP, ZBP1, ZBTB38, ZEB1, ZFP57, ZFY, ZNF274, ZNF281, ZNF320, ZNF37A, ZNF396, ZNF587, ZNF606, ZNF875, ZRSR2
Column: NIHMS95218-supplement-1.xls-Table_S1-Unnamed_0
Caption: of the sexually dimorphic genes in unrestimulated and restimulated T cells are shown in **Supplemental Table S1**

Genes (1816): AASS, ABCA1, ABCA2, ABCB11, ABCC3, ABCD2, ABCD3, ABCD4, ABI2, ABLIM1, ABO, ACACB, ACLY, ACOT11, ACOX1, ACP1, ACRV1, ACSS2, ACTL6B, ACTN2, ACTR2, ACVR1B, ADAM22, ADAM29, ADAM33, ADAMTS10, ADAMTS2, ADAMTS5, ADAMTS9, ADARB2, ADCK2, ADCY1, ADCY3, ADCY9, ADD3, ADGRA1, ADGRV1, ADH7, ADIG, ADIPOR2, ADK, ADPGK, ADRA1D, ADRA2C, ADRB1, ADRB3, ADSS2, AEBP2, AFDN, AFF2, AFF4, AGER, AGFG2, AGO2, AGPAT3, AGPAT5, AGXT, AHI1, AHNAK, AHSA1, AHSG, AIF1, AIF1L, AIFM2, AIM2, AK2, AK7, AKAP5, AKR1C3, ALDH3A2, ALDOB, ALK, ALOX15B, ALOX5AP, AMBN, AMIGO2, AMOTL1, ANAPC11, ANGPT1, ANGPT2, ANGPT4, ANGPTL2, ANGPTL3, ANGPTL4, ANK1, ANK2, ANKFY1, ANKH, ANKRD11, ANKRD17, ANO1, ANTXR1, ANTXR2, ANXA1, ANXA7, AP1G1, AP1S1, AP3S2, APC2, APLP1, APLP2, APOA1, APOA2, APOB, APOBEC3A, APOBEC3B, APOC2, APOM, AQP3, AQP4, AQP6, AR, ARF1, ARHGAP26, ARHGAP33, ARHGAP35, ARHGEF15, ARHGEF28, ARHGEF3, ARID1A, ARID2, ARL5A, ARPC5, ARPP19, ARRB1, ARSB, ARSD, ASAP1, ASB4, ASCL1, ASH1L, ASNS, ATF6B, ATN1, ATP10A, ATP1A2, ATP1A3, ATP1A4, ATP1B1, ATP2A3, ATP2B1, ATP2B2, ATP5MJ, ATP6V0A1, ATP6V1B2, ATR, ATRX, ATXN1, ATXN10, ATXN7, AURKC, AVIL, AVPR1A, AXIN2, AXL, AZGP1, B3GNT7, B4GALT1, BABAM2, BACE1, BACH1, BAG1, BAIAP2L1, BAZ1A, BBS2, BBS4, BBS9, BCAS3, BCHE, BCL10, BCL11B, BCL2A1, BCL2L10, BCL2L11, BCL2L14, BCL3, BCL6B, BCL9L, BCLAF1, BCOR, BDKRB2, BECN1, BHLHE22, BHLHE40, BIN1, BLOC1S6, BLTP1, BMAL1, BMP1, BMP7, BMP8A, BMPR2, BNIP2, BNIP3, BRD3, BSCL2, BSG, BTAF1, C1QTNF1, CA1, CA12, CA6, CA9, CABP4, CACNA1A, CACNA1D, CACNA1G, CACNB2, CACNB4, CADM2, CADM3, CADPS, CADPS2, CALD1, CALM1, CAMK1D, CAMK2B, CAMK2D, CAND2, CANT1, CAPN12, CAPN6, CAPN9, CARD10, CARS1, CASP1, CASP10, CASP2, CASQ2, CASR, CAT, CAVIN1, CBFA2T2, CBLB, CC2D1A, CCAR1, CCDC80, CCL18, CCL24, CCN1, CCN4, CCND3, CCR1, CCR5, CD109, CD151, CD160, CD1B, CD200, CD209, CD248, CD2AP, CD300LF, CD40, CD40LG, CD44, CD47, CD55, CD58, CD69, CD82, CD93, CDAN1, CDC25A, CDC42EP4, CDC42EP5, CDC42SE1, CDC50A, CDH1, CDH3, CDH6, CDK18, CDK4, CDK6, CDKN2B, CDKN2C, CDR2L, CEACAM1, CEACAM6, CECR2, CELF1, CELF2, CELF4, CENATAC, CEP170, CEP63, CERS6, CES5A, CETP, CFAP91, CFB, CFH, CFLAR, CGA, CGN, CGREF1, CHD1, CHD5, CHD6, CHD7, CHGA, CHI3L1, CHML, CHMP2B, CHN2, CHRAC1, CHRM3, CHRM5, CHRNA3, CHRNA4, CHRNA5, CHST12, CHST3, CHST4, CHST5, CHSY1, CIB2, CILP, CILP2, CIRBP, CLCA2, CLDN14, CLDN18, CLDN4, CLDN6, CLEC4C, CLEC7A, CLGN, CLINT1, CLIP1, CLNK, CLRN1, CLTA, CLU, CNDP2, CNGB3, CNN2, CNP, CNR2, CNTNAP2, CNTRL, CNTROB, COCH, COL10A1, COL12A1, COL13A1, COL18A1, COL1A2, COL27A1, COL2A1, COL3A1, COL4A3, COL4A5, COL4A6, COL6A1, COPB1, COPG2, COPS8, CORO1B, COX4I1, COX7A1, COXFA4L3, CP, CPA5, CPAP, CPE, CPNE8, CPSF1, CPT1A, CPXM1, CR1, CRB1, CREB3L1, CREBL2, CRH, CRHR1, CRHR2, CRIM1, CRNKL1, CROCC, CRYBA1, CSDE1, CSF1, CSF3, CSF3R, CSRP2, CST8, CSTA, CSTF2, CSTF2T, CTBP1, CTCFL, CTDSP2, CTDSPL, CTH, CTLA4, CTSC, CUL3, CUL4A, CUL5, CUZD1, CX3CL1, CXCL1, CXCL10, CXCL11, CXCL12, CXCL2, CXCL9, CXCR4, CXCR6, CYB561, CYBB, CYP1A2, CYP2E1, CYP39A1, CYP3A43, CYP3A5, CYTH3, DAB2, DACH1, DAP3, DAPK1, DAPK2, DAZAP1, DBH, DCHS1, DCLRE1B, DCLRE1C, DCN, DCTD, DCTPP1, DDB2, DDHD1, DDX17, DDX3X, DDX3Y, DDX43, DEK, DENND5A, DGKA, DGKB, DHX15, DHX58, DIAPH1, DICER1, DIO2, DIP2A, DIS3, DKK1, DLEC1, DLG2, DLGAP1, DLX1, DLX2, DLX4, DMD, DMWD, DNAAF4, DNAH11, DNAH3, DNAJA3, DNAJC12, DNAJC15, DNAJC27, DNALI1, DNASE1L3, DNM1L, DOCK10, DOK4, DPF3, DPT, DR1, DRC2, DRD2, DRG1, DSCAM, DSCAML1, DSG2, DST, DSTN, DTNA, DUSP10, DUSP16, DUSP6, DUSP8, DYNC1H1, DYNC2H1, DYNC2LI1, DYRK2, E2F2, EAPP, EBF3, EBNA1BP2, ECE2, EDA, EDDM3A, EDNRA, EDNRB, EDRF1, EEIG1, EGFR, EHD1, EHD2, EHF, EID1, EIF1AX, EIF1AY, EIF2AK2, EIF2S1, EIF2S2, EIF3B, EIF4A3, EIF5B, ELF3, ELF5, ELK1, ELL3, ELN, ELOA, ELOA2, ELP5, EMC8, EMP1, EMP2, ENTPD1, EP300, EP400, EPAS1, EPB41L2, EPB41L3, EPB41L4A, EPHA1, EPHB2, EPHB3, EPHX2, EPN1, EPN2, EPRS1, EPS15, EPS8L1, EPS8L2, ERAP1, ERBB3, ERBIN, ERC1, ERCC1, ESF1, ESS2, ETF1, ETNK1, ETS2, ETV1, EVC, EVI2A, EVX1, EWSR1, EXOSC8, F11R, F13A1, F5, FABP3, FADS1, FADS3, FAM107A, FAM13B, FAT3, FBLIM1, FBLN1, FBN1, FBN2, FBXO38, FBXO6, FCAR, FCER1G, FCHSD1, FCRL1, FCRL4, FERMT2, FEZF2, FGA, FGF11, FGFR2, FGFR3, FGFR4, FHL1, FKBP5, FKBP7, FKBP8, FLI1, FMN1, FMNL2, FMNL3, FOXA2, FOXK1, FOXN4, FOXO1, FOXP1, FPR1, FPR3, FRS3, FRZB, FTCD, FTL, FUT2, FUT7, FXR1, FXYD3, FYN, FYRD1, FZD6, G6PC1, GAB1, GABBR2, GABRA1, GABRB2, GABRB3, GABRP, GAD1, GALNT2, GAP43, GAPDHS, GAS2, GAS6, GATA1, GBX2, GCC1, GCG, GCLC, GCN1, GFM1, GFRA2, GFRA4, GGN, GHRHR, GIMAP4, GIMAP8, GJB5, GJD2, GKAP1, GLDN, GLIS1, GLIS3, GLP1R, GLRA2, GLRB, GLS, GLS2, GLUD1, GLUL, GLYAT, GM2A, GNA11, GNAI1, GNAO1, GNLY, GNRHR, GNS, GOLGA2, GOLGA4, GOLGA8A, GOLIM4, GOSR1, GP1BB, GP2, GPD1, GPR132, GPR135, GPR137, GPR160, GPR161, GPR21, GPR37, GPR4, GPR52, GPR6, GPR84, GPRC5B, GPX2, GPX3, GPX5, GRAP, GREM1, GRHPR, GRIA3, GRID1, GRIK2, GRIN1, GRIN2D, GRK2, GRM1, GRM8, GSN, GSPT1, GTPBP1, GTSE1, GUCA1A, GZF1, GZMA, GZMH, GZMK, H2AX, H6PD, HADH, HAL, HAVCR2, HBE1, HBEGF, HCFC1, HDAC11, HDAC5, HELB, HELLS, HELZ2, HEY1, HEYL, HFE, HIF3A, HINT1, HIPK1, HIVEP3, HLA-B, HLA-DQA1, HMBS, HMG20B, HMGCS1, HMGCS2, HMGN4, HMOX1, HNF4A, HNRNPDL, HNRNPH1, HNRNPL, HOMER1, HOXA3, HOXA9, HOXB13, HOXB7, HOXC4, HR, HRG, HS3ST5, HSD17B2, HSPA14, HSPA1B, HSPA9, HSPB2, HSPB6, HSPB7, HSPH1, HTR1B, HTR3A, HTR4, HTRA1, HUNK, ICOSLG, ID3, IER3, IFI16, IFI44, IFI6, IFIT1, IFIT2, IFITM2, IFNA2, IFNG, IFNL1, IFT57, IGDCC3, IGF1, IGF2, IGFBP3, IGFBP5, IKZF1, IL10, IL11, IL12RB1, IL12RB2, IL16, IL17A, IL17F, IL17RB, IL17RC, IL18, IL18RAP, IL1RAPL2, IL20RA, IL23R, IL27, IL31RA, IL36R, IL36RN, IL37, IL5, IL5RA, IL6, ILDR1, ILF3, INPP5D, INPP5F, INPP5J, INSM1, IPO7, IRAG1, IRF7, IRF8, IRS2, ISG20, ISL1, ITGA2B, ITGA3, ITGAM, ITGAV, ITGB1BP1, ITGB4, ITSN1, IVD, JAG1, JAK2, JAM3, JMJD1C, JPH3, JRK, JTB, JUN, JUND, KANK1, KAT2B, KAZALD1, KBTBD2, KCNAB1, KCNB2, KCNC1, KCNC3, KCND3, KCNE1, KCNH2, KCNH7, KCNIP2, KCNJ1, KCNJ8, KCNK1, KCNN1, KCNN3, KCNQ2, KCNS2, KCTD13, KDM3B, KDM5C, KDM5D, KDM6A, KDSR, KHDRBS1, KHDRBS2, KHK, KIF1A, KIF1B, KIF1C, KIF22, KIFC1, KIR2DL4, KIRREL1, KISS1, KLC3, KLF12, KLF4, KLF8, KLF9, KLHL20, KLK15, KLK2, KLK4, KLRC4, KLRG1, KMT2C, KPNA5, KREMEN1, KRR1, KRT10, KRT17, KRT6A, KRTAP19-3, KTN1, KYNU, LAIR2, LAMA3, LAMTOR5, LARS1, LATS1, LCOR, LDLRAP1, LDOC1, LEFTY1, LEPR, LFNG, LGALS1, LHX4, LILRA2, LILRB3, LIMK1, LIN7C, LIPF, LLGL1, LMO3, LNPEP, LNPK, LPAR2, LPCAT1, LPL, LRATD2, LRP2, LRP5, LRP6, LRPPRC, LRRC17, LRRC4, LRRC8C, LRRC8D, LRRFIP1, LRRN3, LSAMP, LSS, LST1, LTB, LTBR, LTK, LUC7L, LY6K, LYVE1, LYZ, LZTS1, LZTS2, MAB21L2, MACF1, MACROH2A1, MACROH2A2, MADCAM1, MADD, MAF, MAFB, MAGEC1, MAGEH1, MAGI1, MAN1A2, MAN2A1, MAN2B1, MAP1A, MAP1LC3B, MAP2, MAP2K5, MAP3K12, MAP3K2, MAP3K20, MAP3K9, MAP4K3, MAP6, MAP7, MAP9, MAPK1, MAPT, MARCHF6, MARK1, MARK2, MASP1, MBD1, MBNL1, MBP, MC2R, MCF2L, MCHR1, MCM3AP, MDFI, MDGA1, MED1, MED14, MED16, MED22, MED4, MED6, MED8, MERTK, MFAP5, MGLL, MGST1, MIA2, MIPOL1, MITF, MKLN1, MKS1, MLANA, MLF1, MMD, MME, MMP14, MMP15, MMP17, MMP19, MMP28, MNX1, MOBP, MOCS1, MOG, MOV10, MPL, MPZ, MPZL1, MPZL2, MR1, MRPL10, MRPL2, MRTFA, MRTFB, MS4A2, MS4A3, MS4A6A, MSC, MSH4, MSR1, MSRB3, MT1F, MTA2, MTHFR, MTMR3, MTMR9, MTR, MTREX, MTRR, MTSS1, MUC1, MUC13, MUC15, MUC20, MUC4, MUC6, MVK, MX1, MXD1, MYBPC3, MYCBP2, MYEF2, MYH11, MYH14, MYH8, MYL4, MYLIP, MYO1G, MYO5B, MYO6, MYO7A, MYOZ2, MYOZ3, MYT1L, NAA50, NADK, NAPEPLD, NAPSA, NAV1, NAV3, NBEA, NCF2, NCR2, NCR3, NDFIP1, NDFIP2, NDN, NDUFA6, NDUFS8, NEBL, NECAB3, NETO1, NETO2, NEU3, NEUROD6, NF1, NFASC, NFIB, NFKBIB, NFYC, NHERF4, NIBAN1, NIN, NIP7, NIPSNAP1, NKX2-5, NLGN2, NLGN3, NLGN4Y, NLRC4, NLRP1, NMUR2, NOL3, NOL7, NOM1, NONO, NOS1, NOTCH2, NOTCH4, NOX1, NOX5, NPAS1, NPAS2, NPAT, NPC1, NPEPPS, NPPA, NPPB, NR5A2, NR6A1, NRAP, NRBP2, NRF1, NRG2, NRIP1, NRP2, NRSN1, NSD2, NSD3, NSMAF, NT5E, NTRK3, NUAK2, NUDC, NUP214, NUP42, NXN, NXPH4, NYX, OAS1, OAS2, OAS3, OAT, ODC1, ODF4, OGT, OLA1, OPA1, OPRL1, OPRM1, OPTC, OR11A1, OR2H1, OSCAR, OXCT1, P2RX2, PAAF1, PAG1, PAK1, PAK4, PAK5, PAM, PANK1, PAPOLB, PAPPA, PAPSS2, PARD3, PARD3B, PARD6B, PARVA, PARVB, PATJ, PAX1, PAX3, PAX6, PAX8, PAX9, PBRM1, PBX1, PCBP2, PCDHA9, PCDHB9, PCDHGC3, PCGF2, PCIF1, PCM1, PCSK6, PCSK7, PCYT1B, PDCD7, PDE1C, PDE4A, PDE4D, PDE5A, PDE6G, PDE7A, PDE7B, PDGFD, PDHB, PDK2, PDLIM3, PDPN, PDXK, PDZD2, PECAM1, PEG3, PELI1, PER1, PEX16, PEX2, PEX26, PEX3, PEX5L, PFDN4, PFKFB1, PHF1, PHF11, PHF12, PHTF2, PI3, PIGT, PIK3R3, PINK1, PIP4K2B, PITPNA, PITPNB, PITRM1, PITX3, PKD1, PKD1L2, PKD2, PKP1, PLAAT1, PLAC8, PLAU, PLAUR, PLCB4, PLD1, PLD2, PLD3, PLEKHF1, PLN, PLS3, PLSCR1, PLSCR3, PLXNA2, PLXNC1, PMAIP1, PMEPA1, PML, PMP2, PNMA1, PNMA2, PNMA3, PNN, PNPLA2, PNPLA3, PNPLA4, PNPT1, POFUT2, POLK, POLR1D, POLR1E, POLR2B, PORCN, POSTN, POU6F1, POU6F2, PPARA, PPBP, PPFIA1, PPFIBP1, PPIA, PPM1B, PPP1CC, PPP1R9A, PPP2R2C, PPP2R3A, PPP6R3, PRB1, PRDM11, PRDM16, PRDM2, PRDM5, PRDX4, PREX1, PRG4, PRKAR1A, PRKCA, PRKCE, PRKDC, PRKG2, PRKRIP1, PRKX, PRLR, PRMT7, PRNP, PRODH2, PRP4K, PRPF40A, PRPF6, PRRT1, PRRX1, PRSS12, PRSS23, PSCA, PSG9, PSMA1, PSMC3, PSMD4, PTBP1, PTGES, PTGIR, PTGR1, PTGS1, PTK2B, PTN, PTP4A1, PTPN1, PTPN11, PTPN5, PTPRC, PTPRE, PTPRF, PTPRK, PTPRR, PUDP, PUM1, PURB, PURG, PWP1, PXDN, PYCARD, RAB11FIP1, RAB11FIP2, RAB11FIP3, RAB14, RAB15, RAB18, RAB20, RAB31, RAB36, RAB40C, RAB5IF, RAB6B, RAB8B, RAD51D, RAG1, RAI1, RAPGEF2, RAPGEF5, RARA, RASA3, RASAL2, RASD1, RASEF, RASL10A, RASSF4, RB1, RB1CC1, RBBP6, RBBP8, RBM5, RBMS1, RBP1, RBSN, RCBTB1, REEP1, RERE, RET, REV3L, REXO2, RFC1, RFX2, RGS11, RGS12, RGS4, RGS6, RHAG, RHOBTB3, RHOD, RHOF, RHOJ, RHOU, RIGI, RIMS4, RIOK1, RNASE1, RNASET2, RND2, RNF144B, RNF17, RNF39, ROBO2, ROBO4, ROR1, RPS4Y1, RPS6KA2, RRAD, RRAGB, RRAS, RSAD2, RTCB, RTN1, RTN2, RTP1, RTP3, RUFY2, RUNX1, RUNX1T1, S100Z, S1PR5, SACS, SAMD9L, SAMSN1, SAP130, SAP18, SAR1A, SAR1B, SCAF4, SCARA3, SCD5, SCEL, SCN1A, SCN2B, SCN3B, SCNN1A, SCRG1, SDC3, SEC14L1, SEMA3A, SEMA4F, SEMA4G, SEMA6A, SEPTIN11, SEPTIN3, SEPTIN6, SEPTIN8, SEPTIN9, SERINC1, SERPINB9, SERPINC1, SET, SFN, SFRP1, SFTPB, SFTPC, SGK1, SH2D1A, SH2D3A, SH3D19, SH3GLB1, SHANK2, SHC2, SHC3, SHKBP1, SHMT2, SHOX2, SIGIRR, SIGLEC11, SIGLEC7, SIGMAR1, SIM2, SIRPG, SIRT3, SKIC8, SLAMF1, SLC10A1, SLC12A2, SLC13A2, SLC13A3, SLC14A2, SLC16A5, SLC16A7, SLC17A7, SLC18A2, SLC19A1, SLC1A2, SLC1A7, SLC22A7, SLC24A2, SLC24A3, SLC25A20, SLC27A1, SLC2A12, SLC2A13, SLC2A2, SLC2A4RG, SLC30A7, SLC38A1, SLC38A2, SLC40A1, SLC44A1, SLC44A2, SLC45A2, SLC67A1, SLC6A15, SLC6A2, SLC6A20, SLC7A1, SLC7A4, SLC7A5, SLC7A6, SLC7A9, SLC8A1, SLC8A2, SLC8A3, SLCO1A2, SLPI, SMAD1, SMAD3, SMAD5, SMARCA4, SMARCC1, SMARCD1, SMC1A, SMC3, SMG1, SMG7, SMOX, SMTN, SMUG1, SMURF1, SMYD3, SNAI1, SNCAIP, SNRNP27, SNTB1, SNX1, SNX12, SNX4, SNX5, SNX9, SOD3, SON, SORBS1, SORBS2, SOST, SOSTDC1, SOX10, SOX11, SOX13, SOX3, SOX4, SOX6, SP100, SPAG6, SPAG9, SPAM1, SPATA2, SPATA6, SPEN, SPHK2, SPINK5, SPN, SPOCK2, SPOCK3, SPPL2B, SPRY1, SPSB1, SPTBN1, SPTLC1, SRA1, SRC, SREK1, SRR, SRRM2, SRSF10, SRSF2, SRSF6, SRSF8, SSBP3, SSPN, SSX2IP, SSX3, ST14, ST3GAL3, ST7L, ST8SIA2, ST8SIA3, STAB1, STAM2, STAT6, STATH, STAU1, STIM2, STK11, STK24, STK4, STMN4, STOM, STS, STX12, STXBP1, STXBP6, STYXL1, SULF1, SUMF1, SWAP70, SYDE1, SYF2, SYN1, SYNCRIP, SYNJ1, SYNJ2, SYNPO, SYNPO2, SYT4, SYT7, SYTL2, TAB3, TACR1, TACSTD2, TAF1A, TAF1C, TAF1L, TAF2, TAF4B, TAF7L, TAF9, TARS1, TAX1BP1, TBC1D10A, TBC1D25, TBC1D4, TBX1, TBX3, TBXA2R, TCF7, TCHH, TDRKH, TEAD2, TECTA, TEF, TFAP2B, TFAP2C, TFDP2, TFF2, TFPI, TGFA, TGFBR2, TGM2, TGOLN2, TGS1, THBS1, THPO, THRAP3, THY1, TIGD7, TIMP1, TIMP2, TIMP3, TIPRL, TJP3, TK2, TKTL1, TKTL2, TLE2, TLE4, TLK1, TLR10, TLX3, TM9SF3, TMC8, TMEFF2, TMEM25, TMEM97, TMOD1, TMOD3, TMTC1, TMX2, TNFAIP2, TNFAIP6, TNFAIP8, TNFRSF10C, TNFRSF10D, TNFRSF11A, TNFRSF11B, TNFRSF18, TNFRSF1B, TNFRSF21, TNFSF10, TNFSF13B, TNFSF15, TNFSF4, TNK2, TNNC1, TNPO2, TNRC6B, TNS1, TNS4, TONSL, TOPORS, TOR1B, TOR3A, TP53AIP1, TP53BP2, TP53I11, TP63, TP73, TPCN1, TPD52, TPD52L1, TPM1, TPRKB, TRAF4, TRAK1, TRAPPC2, TRAPPC4, TRAT1, TRERF1, TRIM25, TRIM29, TRIM3, TRIM31, TRIM36, TRIM55, TRIM9, TRIO, TRNT1, TRO, TRPC1, TRPC4, TRPM3, TRPM7, TRPV2, TSC22D3, TSEN2, TSGA10, TSPAN18, TSR1, TSSK6, TTBK2, TTC12, TTN, TUB, TUBE1, TWSG1, TXLNG, TXNDC11, U2AF2, UBAP2L, UBE2G2, UBE2K, UBE2Q1, UBE3A, UBQLN2, UCP3, UNC13C, UNC13D, UNC5C, UNG, UPB1, USF1, USF2, USH1C, USP2, USP28, USP42, USP9Y, UTP20, UTY, VASP, VAV2, VCAN, VCL, VGLL1, VGLL4, VIPR2, VPS13B, VSIG4, VSX1, VWF, WBP1, WDR1, WDR12, WDR26, WDR6, WIZ, WT1, WWOX, WWTR1, XAF1, XCL1, XDH, XPNPEP2, YAF2, YBX2, YBX3, YEATS4, YLPM1, YRDC, ZAN, ZBTB21, ZBTB38, ZBTB7A, ZC3H7B, ZCCHC8, ZFP28, ZFP57, ZFR, ZFX, ZFY, ZMPSTE24, ZMYND10, ZMYND19, ZNF10, ZNF214, ZNF236, ZNF24, ZNF292, ZNF3, ZNF367, ZNF37A, ZNF396, ZNF398, ZNF407, ZNF44, ZNF521, ZNF540, ZNF587, ZNF606, ZNF641, ZNF655, ZNF79, ZNF90, ZRSR2, ZSCAN12, ZSCAN26
Column: NIHMS95218-supplement-2.xls-Table_S2-Unnamed_0
Caption: genes in unrestimulated and restimulated T cells are shown in Supplemental Table S1 and **Supplemental Table S2**

Genes (69): AGXT, AIF1, AIM2, ALDOB, ANXA1, AVIL, BABAM2, CD160, CDH3, CLNK, CX3CL1, CXCL10, CXCL2, CXCL9, EGFR, EIF2AK2, ENTPD1, EPAS1, ERAP1, F5, FGA, FYN, GAP43, GNLY, GTSE1, GZMA, HBEGF, HLA-DQA1, HSPA14, ID3, IFI44, IFI6, IFITM2, IFNAR2, IFNG, IL10, IL12RB2, IL16, IL17A, IL17F, IL20RA, IL36RN, IL5, IRF7, IRF8, LTB, LYZ, MAP3K20, MASP1, MBP, NCR2, NPAS1, NPAS2, NYX, OAS1, OAS3, PRKCA, RIGI, SOD3, SPINK5, SWAP70, TFPI, TLK1, TLR10, TNFRSF11A, TOPORS, TRAT1, XCL1, YBX3
Column: NIHMS95218-supplement-3.xls-Table_S3-Unnamed_0
Caption: category “response to stimulus” were largely overlapping with these groups, and are shown in **Supplementary Table S3**

Genes (11): AIM2, CXCL10, CXCL9, FYN, HLA-DQA1, IL10, IL17A, IL5, IRF8, SWAP70, XCL1
Column: nihms95218.nxml--Gene_Symbol
Caption: expression between T cells from women and men are listed in Table 3 and **Table 4**  Male-biased immune genes with fold change ≥1.4AIM2FYNIRF8SWAP70IL17AIL10IL5XCL1CXCL10CXCL9HLA-DQA1

Paper: PMC2735332
